Paper: PMC7643325 (part 2 of 2)
Gene lists read by software from the paper's tables and supplementary files (Rummagene). Names were converted to human gene symbols, whatever the organism studied; row order is not kept.

Column: NIHMS1639626-supplement-4.xls-Epigenetic-154_Epigenetic_genes
Caption: categories on the basis of our previously established Development Therapeutics Branch (DTB) gene sets (**Table S3**)
Genes (145): ACTL6A, ACTL6B, ARID1A, ARID1B, ARID5B, ASH1L, ASXL1, AURKB, BMI1, BPTF, BRD2, BRD3, BRD4, BRD7, CARM1, CBX1, CBX2, CBX4, CBX5, CBX8, CDY1, CDY2A, CREBBP, CSNK2A1, DNMT1, DNMT3A, DNMT3B, DOT1L, EED, EHMT2, EP300, EZH1, EZH2, GOLGA6A, GTF3C4, HASPIN, HAT1, HDAC1, HDAC10, HDAC11, HDAC2, HDAC3, HDAC4, HDAC5, HDAC6, HDAC7, HDAC8, HDAC9, IDH1, IDH2, ING1, ING2, ING3, ING4, ING5, KAT2A, KAT2B, KAT5, KAT6A, KAT6B, KAT7, KAT8, KDM1A, KDM2A, KDM2B, KDM3A, KDM3B, KDM4A, KDM4B, KDM4C, KDM4D, KDM5A, KDM5B, KDM5C, KDM5D, KDM6A, KDM6B, KMT2A, KMT2C, KMT2E, KMT5A, KMT5B, KMT5C, L3MBTL1, MBD1, MBD2, MBD3, MBD4, MECP2, MORF4L1, MSL3, MST1, NR2F1, NSD1, PARP1, PBRM1, PHF20, PHF20L1, PRDM2, PRMT1, PRMT5, PRMT6, RING1, RNF20, RPS6KA4, RPS6KA5, SETBP1, SETD1A, SETD1B, SETD2, SETD7, SETDB1, SETDB2, SFMBT1, SFN, SIRT2, SMARCA2, SMARCA4, SMARCB1, SMARCC1, SMARCC2, SMARCD1, SMARCD2, SMARCD3, SMARCE1, SMYD2, SUV39H1, SUV39H2, SUZ12, TAF1, TAF3, TDG, TET1, TET2, TET3, TP53BP1, UBE2E1, UHRF1, YWHAB, YWHAE, YWHAG, YWHAH, YWHAQ, YWHAZ, YY1

Column: NIHMS1639626-supplement-4.xls-Epithelial_and_Mesenchymal-31_Epithelial_and_29_mesenchymal_genes
Caption: categories on the basis of our previously established Development Therapeutics Branch (DTB) gene sets (**Table S3**)
Genes (30): ATP2C2, BICDL2, BSPRY, C1orf210, CBLC, CDC42BPG, CLDN4, CLDN7, CNKSR1, ELMO3, EPHA1, ESRP1, ESRP2, GRHL2, ILDR1, IRF6, KDF1, MAPK15, MARVELD3, PPP1R14D, PRRG2, PRSS8, RAB25, S100A14, SOWAHB, SPINT1, ST14, TJP3, TMC4, TMEM125

Column: NIHMS1639626-supplement-4.xls-Epithelial_and_Mesenchymal-Unnamed_1
Caption: categories on the basis of our previously established Development Therapeutics Branch (DTB) gene sets (**Table S3**)
Genes (28): AP1M1, BICD2, CCDC88A, CHST10, CMTM3, DYRK3, ELOVL5, EMP3, ETS1, GNB4, HYCC1, IKBIP, LIX1L, LRP12, MAP7D1, MAP7D3, MSN, NR3C1, QKI, RECK, SACS, SLC35B4, SOAT1, SPART, ST3GAL3, STARD9, SYDE1, VIM

Column: NIHMS1639626-supplement-4.xls-Histones-116_Histone_genes
Caption: categories on the basis of our previously established Development Therapeutics Branch (DTB) gene sets (**Table S3**)
Genes (85): H1-0, H1-1, H1-10, H1-2, H1-3, H1-4, H1-5, H1-6, H1-7, H1-8, H2AB1, H2AB2, H2AB3, H2AC1, H2AC11, H2AC12, H2AC13, H2AC14, H2AC15, H2AC16, H2AC17, H2AC18, H2AC19, H2AC20, H2AC21, H2AC25, H2AC4, H2AC6, H2AC7, H2AC8, H2AJ, H2AX, H2AZ1, H2AZ2, H2BC1, H2BC11, H2BC12, H2BC12L, H2BC13, H2BC14, H2BC15, H2BC17, H2BC18, H2BC21, H2BC26, H2BC3, H2BC5, H2BC9, H2BW1, H2BW2, H3-3A, H3-3B, H3-4, H3-5, H3-7, H3C1, H3C10, H3C11, H3C12, H3C13, H3C14, H3C15, H3C2, H3C3, H3C4, H3C6, H3C7, H3C8, H4C1, H4C11, H4C12, H4C13, H4C14, H4C15, H4C16, H4C2, H4C3, H4C4, H4C5, H4C6, H4C7, H4C8, H4C9, MACROH2A1, MACROH2A2

Column: NIHMS1639626-supplement-4.xls-Kinetochore-21_Kinetochore_genes
Caption: categories on the basis of our previously established Development Therapeutics Branch (DTB) gene sets (**Table S3**)
Genes (20): CENPA, CENPB, CENPC, CENPE, CENPF, CENPH, CENPI, CENPK, CENPL, CENPM, CENPN, CENPO, CENPP, CENPQ, CENPT, CENPU, CENPW, INCENP, ITGB3BP, MIS12

Column: NIHMS1639626-supplement-4.xls-Migration-25_Migration_genes
Caption: categories on the basis of our previously established Development Therapeutics Branch (DTB) gene sets (**Table S3**)
Genes (24): ADAM9, AMOTL2, AXL, BCAR3, CAPN2, CD151, COL4A1, DUSP1, EGFR, FGF2, FLNA, FOSL2, ITGA3, ITGB1, JUN, LOXL2, MYH9, NRG1, RRAS, THBS1, TNFRSF12A, TRIO, TRPC1, VCL

Column: NIHMS1639626-supplement-4.xls-Mitochondria-947_Mitochondrial_genes
Caption: categories on the basis of our previously established Development Therapeutics Branch (DTB) gene sets (**Table S3**)
Genes (939): AACS, AARS1, ABCA3, ABCB10, ABCC1, ABCD4, ABCE1, ABCF2, ABL1, ACAA2, ACACB, ACADL, ACADM, ACADS, ACADVL, ACAT1, ACIN1, ACO2, ACOT7, ACOX1, ACSL1, ACSL3, ACSL4, ACSL5, ACSL6, ACTB, ACVR2B, ACY3, ADAM17, ADAMTS4, ADCY7, ADCY9, ADCYAP1R1, ADH5, ADK, ADPRH, ADRB2, ADSL, AGA, AGPAT1, AHCY, AHSA1, AIFM1, AK2, AK3, AK4, ALAD, ALAS2, ALDH1B1, ALDH7A1, ALDOA, ALDOB, ALDOC, ALG10B, ALG5, ALKBH4, AMT, ANKRA2, ANXA8, APBB2, APC, APEH, APEX1, API5, APOE, APRT, ARF1, ARF4, ARG2, ARHGAP29, ARHGAP6, ARHGDIA, ARHGEF1, ARHGEF4, ARPC1A, ARRDC4, ARSA, ASAH1, ASCL1, ASL, ASNS, ATAD1, ATAD3A, ATAD3B, ATG3, ATOX1, ATP11A, ATP1B1, ATP1B3, ATP2A2, ATP5F1A, ATP5F1B, ATP5F1C, ATP5F1D, ATP5F1E, ATP5MC1, ATP5MC3, ATP5MG, ATP5PB, ATP5PD, ATP5PF, ATP6AP1, ATP6V0A1, ATP6V0A4, ATP6V0B, ATP6V0C, ATP6V0D1, ATP6V0D2, ATP6V1A, ATP6V1B2, ATP6V1D, ATP6V1E2, ATP6V1G1, ATP6V1G3, ATP6V1H, ATP7B, ATP9A, AUH, AURKA, AURKB, AZIN1, B2M, B3GALT4, B4GALT1, B4GALT3, B4GALT6, BACE1, BAG1, BAG2, BAG3, BAG4, BAG5, BAMBI, BCAT1, BCAT2, BCKDHA, BCKDK, BCL10, BCL2L10, BECN1, BEX3, BIK, BIRC3, BIRC5, BLM, BLTP3B, BLVRB, BNIP1, BNIP3, BNIP3L, BOK, BPGM, BPNT1, BRD7, C1GALT1, C1QTNF6, C1R, CABIN1, CACYBP, CALM1, CALM2, CAMK2A, CAMK2B, CAMK2D, CAP1, CAPN2, CAPN7, CAPNS1, CARHSP1, CASP12, CASP3, CASP6, CASP8AP2, CASP9, CAT, CAV2, CBR3, CBS, CCDC47, CCS, CCT2, CCT3, CCT4, CCT5, CCT7, CCT8, CD160, CDC42BPA, CDCA3, CDIPT, CDO1, CEBPZ, CENPQ, CEP41, CEPT1, CHEK2, CHGB, CHKA, CHRNA5, CHST10, CIRBP, CLCA1, CLCN5, CLDN20, CLIC4, CLOCK, CLP1, CLPP, CLPX, CNN1, CNN2, CNN3, COL1A1, COMTD1, COQ3, COQ5, COX10, COX11, COX15, COX17, COX18, COX19, COX4I1, COX5B, COX6A1, COX6B1, COX6C, COX7A2, COX7A2L, COX7C, COX8A, COXFA4L2, CPOX, CPS1, CPT1A, CPT2, CRAMP1, CROT, CSE1L, CSK, CSNK1A1, CSNK1E, CSNK1G2, CSNK2A2, CSTF2, CTDSP1, CTSB, CTSC, CTSD, CTSH, CTSZ, CUL5, CYB561, CYB5R3, CYBA, CYC1, CYCS, CYP11A1, CYP17A1, CYP2S1, DAD1, DAG1, DAP3, DARS1, DBT, DCXR, DDAH2, DDOST, DDT, DDX28, DEDD, DFFB, DGKB, DHPS, DHRS3, DHRS7B, DHX30, DIABLO, DIO3, DNA2, DNAJA1, DNAJA2, DNAJA3, DNAJB1, DNAJB11, DNAJB4, DNAJB6, DNAJC11, DNM1L, DNPEP, DOK1, DPAGT1, DPF2, DPH5, DPP4, DROSHA, DUOX1, DUSP10, DUSP7, DUT, E2F1, ECH1, ECHS1, ECI2, EGFR, ELP2, ENO1, ENPP1, ENPP5, ENTPD5, EPHX1, EPRS1, ESRRA, ETFA, FABP3, FABP4, FABP5, FADS1, FANCI, FARSB, FDXR, FECH, FEN1, FIS1, FNTA, FNTB, FOS, FPGS, FSTL1, FTH1, FUCA1, G3BP2, GABRG1, GADD45G, GALE, GALK1, GALNT3, GALT, GAMT, GANAB, GAPDH, GAS6, GATM, GCLC, GDA, GDF3, GDI1, GFER, GGPS1, GLDC, GLO1, GLRX3, GLUD1, GLUL, GMPR, GMPS, GNA14, GNB1, GNG3, GNPDA1, GORASP2, GOT2, GPD2, GPT2, GPX1, GPX2, GPX3, GPX4, GPX5, GPX6, GPX7, GRPEL1, GRPEL2, GSDMD, GSK3B, GSS, GSTA4, GSTM1, GSTM2, GSTM4, GSTM5, GSTO1, GSTP1, GUSB, GZMM, HADH, HADHA, HADHB, HARS1, HDAC5, HERC1, HEXA, HFM1, HIBADH, HINT1, HIPK3, HK1, HK2, HMGCR, HMGCS1, HMGCS2, HMOX2, HPDL, HPRT1, HS3ST1, HSD17B4, HSD3B1, HSF2BP, HSP90AA1, HSP90AB1, HSPA14, HSPA1A, HSPA1B, HSPA4, HSPA4L, HSPA5, HSPA8, HSPA9, HSPB7, HSPB8, HSPBAP1, HSPD1, HSPE1, HTRA2, HYAL2, HYAL3, IAH1, IARS1, ICMT, IDH2, IDH3A, IDI1, IFNGR2, IFRD1, IKBKB, IL2, IMMT, IMPA1, ING4, IRAK1, IRF1, IRF3, IRF6, ISCU, ISYNA1, ITGA5, ITPK1, ITPR1, ITPR2, IZUMO1R, JAK1, JAK2, JMJD6, JUN, KARS1, KCMF1, KCNH1, KCNN2, KCNS3, KIF11, KIF23, KIF2C, LAP3, LATS1, LDHA, LGMN, LHFPL6, LHX1, LIMK2, LONP1, LRPPRC, LRRC59, LTF, M6PR, MAD1L1, MAD2L2, MAN1A2, MAN2C1, MAP2K1, MAP2K3, MAP2K6, MAP3K12, MAP3K3, MAP4K4, MAP4K5, MAPK1, MAPK13, MAPK14, MAPK3, MAPK6, MAPK8IP2, MAPKAPK2, MAPKBP1, MAT1A, MAT2A, MBP, MCC, MCCC1, MDH1, ME1, MEF2A, MEF2B, MEF2C, MEF2D, MFN2, MFNG, MGAT1, MGAT2, MGAT4B, MGST1, MGST3, MID1, MIOX, MIPOL1, MKNK2, MOCS1, MPI, MPP1, MRPL15, MRPL17, MRPL23, MTCH1, MTERF1, MTERF2, MTERF3, MTERF4, MTFR1, MTHFD1, MTHFD2, MTX1, MVD, MYC, MYCL, NAALAD2, NAGLU, NARS1, NDRG1, NDST2, NDUFA10, NDUFA12, NDUFA13, NDUFA2, NDUFA8, NDUFAF1, NDUFB10, NDUFB3, NDUFB5, NDUFB7, NDUFB9, NDUFC1, NDUFC2, NDUFS1, NDUFS2, NDUFS3, NDUFS7, NDUFS8, NDUFV1, NDUFV2, NEK7, NET1, NFE2L1, NFE2L2, NKIRAS1, NME1, NONO, NPEPPS, NRAS, NRBP1, NRF1, NSDHL, NT5C, NT5C2, NTAN1, NUP50, OAT, OAZ1, OAZ2, ODC1, OGT, OPA1, OSTF1, OXA1L, OXSR1, P3H3, PADI2, PADI6, PATL1, PATL2, PAWR, PCK2, PCMT1, PDCD10, PDCD4, PDCD5, PDCD6, PDCD6IP, PDCD7, PDE4A, PDE6D, PDK1, PDK2, PDS5A, PDXDC1, PDXK, PECR, PEMT, PEX11A, PEX3, PFKFB1, PFKFB2, PFKFB3, PFKM, PGAM1, PGAM5, PGK1, PGM2, PGS1, PHB1, PHGDH, PHKB, PIF1, PIGM, PIK3CA, PIK3R1, PIP5K1A, PKIG, PKLR, PKM, PLA2G4A, PLA2G5, PLA2G6, PLAGL2, PLCD1, PLCD3, PLCG2, PLCL2, PLD2, PLD3, PLK4, PMM2, PNKP, PNPO, POLDIP2, POLG, POLG2, PPARA, PPARD, PPARG, PPARGC1A, PPARGC1B, PPAT, PPFIBP2, PPIA, PPM1B, PPM1D, PPOX, PPP1CA, PPP1CB, PPP1CC, PPP1R14B, PPP2CA, PPP2R1A, PPP2R1B, PPP2R5C, PPP3CA, PPP3CB, PPP4C, PPP5C, PPT1, PRDX2, PRDX3, PRDX4, PRDX5, PRDX6, PRELID3B, PREP, PRKACA, PRKAR1A, PRKCD, PRKCSH, PRKCZ, PRMT1, PRMT5, PRPS1, PRPSAP1, PRPSAP2, PSAP, PSEN1, PSMC2, PSMC5, PSME1, PTDSS1, PTGES, PTGIS, PTP4A1, PTP4A2, PTP4A3, PTPN11, PTPN21, PTPN6, PTPRS, PYCARD, PYCR2, PYGB, PYROXD1, QDPR, QTRT1, RAB10, RAB11A, RAB11B, RAB17, RAB23, RAB29, RAB3D, RAB3GAP2, RAB5A, RAC2, RACGAP1, RACK1, RAD21, RAN, RANGRF, RAP1A, RAP2B, RARS2, RASD1, RASSF5, RBBP4, RBBP7, RBBP9, RCAN1, RCAN3, RECQL, RECQL4, RECQL5, RGS11, RGS12, RGS17, RGS2, RHOA, RHOU, RIDA, RNASEH1, RNASEH2A, RNF5, RNGTT, RNH1, RNPEP, ROCK1, RPE, RPL13A, RPP14, RPP30, RPS13, RPS3A, RPS6KB1, RRM1, RRM2, RSU1, S100A13, S100A6, S100A9, SAR1A, SAT1, SCARB1, SCN2B, SCP2, SDHA, SDHB, SDHC, SDHD, SEC11C, SERPINE2, SETD1A, SFXN1, SH2B1, SH2D3C, SH3BP4, SHMT1, SHMT2, SIRT3, SLC11A2, SLC12A2, SLC12A7, SLC15A2, SLC16A1, SLC16A13, SLC16A2, SLC1A5, SLC20A1, SLC22A5, SLC25A10, SLC25A11, SLC25A13, SLC25A17, SLC25A19, SLC25A20, SLC25A3, SLC25A5, SLC28A2, SLC2A4, SLC2A8, SLC30A3, SLC30A4, SLC30A5, SLC30A7, SLC33A2, SLC34A2, SLC35B1, SLC40A1, SLC44A2, SLC4A1, SLC4A2, SLC4A3, SLC4A8, SLC6A8, SLC7A2, SLC7A8, SLC9A1, SMAD1, SMPD1, SMS, SNX22, SOAT1, SOD1, SOD2, SOD3, SOS1, SPATS1, SPINT1, SPTLC1, SQLE, SQSTM1, SSBP1, ST13, ST6GAL1, ST8SIA2, STARD10, STAT2, STK10, STK17B, STK39, STRAP, STRN4, SUCLA2, SUOX, SUPV3L1, SURF4, SYF2, TAF1A, TAF9B, TANK, TBP, TCIRG1, TDO2, TDP1, TDP2, TERT, TESMIN, TFAM, TFB1M, TFB2M, TFRC, TGM1, TH, THOP1, TIAM2, TIMM13, TIMM17B, TIMM23, TIMM44, TIMM8B, TIMP2, TK2, TM9SF1, TMEM115, TNFAIP2, TNRC6B, TOM1, TOMM20, TOMM22, TOMM70, TOP1, TOP1MT, TOP2A, TOP2B, TOP3A, TOP3B, TOPBP1, TOPORS, TPI1, TPP2, TRAF1, TRAP1, TREX1, TRIP6, TRPM7, TRUB1, TSG101, TSPO, TSSC4, TST, TUFM, TUSC3, TXN2, TXNDC2, TXNIP, TXNL1, TXNRD1, TYR, TYRO3, UCK2, UCP1, UCP2, UCP3, UGDH, UMPS, UNG, UPP1, UQCRB, UQCRC1, UQCRC2, UQCRH, UQCRQ, USP38, VDAC1, VDAC2, VDAC3, VPS35, WARS1, WRN, XDH, XPNPEP1, XRN2, XYLT2, YARS1, YWHAH, YWHAQ, ZC3H15

Column: NIHMS1639626-supplement-4.xls-Oncogenes-88_Oncogenes
Caption: categories on the basis of our previously established Development Therapeutics Branch (DTB) gene sets (**Table S3**)
Genes (90): ABL1, AKT1, ALK, BRAF, CBL, CCN4, CCN5, CCN6, CCND1, CCND3, CCNE1, CCNE2, CDC25A, CRLF2, CSF1R, CTNNB1, DICER1, DNMT3A, EGFR, ERBB2, EZH2, FGFR2, FGFR3, FLT3, FOS, FOXL2, FZD1, FZD5, GATA2, GNA11, GNAQ, GNAS, HRAS, IDH1, IDH2, IL7R, JAK1, JAK2, JAK3, KCNJ5, KIT, KRAS, MAP2K1, MED12, MEF2B, MET, MOS, MPL, MYC, MYCL, MYCN, MYD88, NRAS, PDGFB, PDGFRA, PIK3CA, PIK3CB, PIK3CD, PIK3CG, PIM1, PML, PPP2R1A, PTPN11, RAF1, REL, RET, SF3B1, SMO, SRC, SRSF2, STK11, TP63, TRRAP, TSHR, U2AF1, WNT1, WNT10A, WNT10B, WNT11, WNT16, WNT2, WNT2B, WNT3, WNT4, WNT5A, WNT5B, WNT7A, WNT7B, WNT8B, WNT9A

Column: NIHMS1639626-supplement-4.xls-RNA_splicing-245_RNA_splicing_genes
Caption: categories on the basis of our previously established Development Therapeutics Branch (DTB) gene sets (**Table S3**)
Genes (244): ACIN1, AFF2, AKAP17A, ALYREF, ARL6IP4, BCAS2, BRDT, C1QBP, CASC3, CCAR1, CCAR2, CD2BP2, CDC40, CDK12, CELF3, CIRSR, CLASRP, CLP1, CPSF1, CPSF2, CPSF3, CPSF7, CSTF1, CSTF2, CSTF3, CTNNBL1, DDX23, DDX39B, DDX46, DDX47, DHX15, DHX16, DHX38, DHX8, DHX9, DNAJC8, EFTUD2, ESRP1, ESRP2, FUS, GEMIN2, GTF2F1, GTF2F2, HNRNPA0, HNRNPA1, HNRNPA1L2, HNRNPA2B1, HNRNPA3, HNRNPC, HNRNPD, HNRNPF, HNRNPH1, HNRNPH2, HNRNPH3, HNRNPK, HNRNPL, HNRNPM, HNRNPR, HNRNPU, HNRNPUL1, HSPA8, IVNS1ABP, IWS1, JMJD6, KHSRP, LGALS3, LSM1, LSM10, LSM2, LSM4, LSM5, LSM6, LUC7L3, MAGOH, MAGOHB, MBNL1, MBNL2, MBNL3, MPHOSPH10, NCBP1, NCBP2, NOL3, NONO, NOVA1, NSRP1, NUDT21, PABPN1, PAPOLA, PCBP1, PCBP2, PCF11, PDCD7, PHF5A, POLR2A, POLR2B, POLR2C, POLR2D, POLR2E, POLR2F, POLR2G, POLR2H, POLR2I, POLR2J, POLR2K, POLR2L, PPAN, PPARGC1A, PPIG, PPP1R8, PPP1R9B, PPP2CA, PPP2R1A, PPP4R2, PRP4K, PRPF18, PRPF3, PRPF38A, PRPF38B, PRPF39, PRPF4, PRPF40A, PRPF40B, PRPF6, PRPF8, PTBP1, PTBP3, PUF60, QKI, RBFOX1, RBFOX2, RBFOX3, RBM10, RBM11, RBM15B, RBM17, RBM20, RBM25, RBM28, RBM38, RBM39, RBM4, RBM4B, RBM5, RBM8A, RBMX, RBMXL1, RBMY1A1, RBMY1B, RBMY1C, RBMY1D, RBMY1E, RBMY1F, RNPC3, RNPS1, RP9, RRAGC, RSRC1, SAP18, SCAF1, SCAF11, SCAF8, SCNM1, SF3A1, SF3A2, SF3A3, SF3B1, SF3B2, SF3B3, SF3B4, SF3B5, SF3B6, SFPQ, SMC1A, SMNDC1, SNRNP200, SNRNP25, SNRNP27, SNRNP35, SNRNP40, SNRNP48, SNRNP70, SNRPA, SNRPA1, SNRPB, SNRPB2, SNRPD1, SNRPD2, SNRPD3, SNRPE, SNRPF, SNRPG, SNRPN, SNU13, SON, SREK1, SREK1IP1, SRPK1, SRPK2, SRRM1, SRRM4, SRSF1, SRSF11, SRSF2, SRSF3, SRSF4, SRSF5, SRSF6, SRSF7, SRSF8, SRSF9, STRAP, SUGP1, SUGP2, SUPT6H, SYNCRIP, TARDBP, THOC1, THOC2, THOC3, THOC5, THOC6, THOC7, THRAP3, TTF2, TXNL4A, TXNL4B, U2AF1, U2AF1L4, U2AF2, UPF3B, USB1, USP39, VIRMA, WBP11, WT1, WTAP, YBX1, YTHDC1, ZCRB1, ZMAT5, ZNF326, ZNF638, ZRANB2, ZRSR2

Column: NIHMS1639626-supplement-4.xls-Tumor_suppressors-86_Tumor_Supressors
Caption: categories on the basis of our previously established Development Therapeutics Branch (DTB) gene sets (**Table S3**)
Genes (82): ACVR2A, AMER1, APC, ARID1A, ASXL1, ATM, ATRX, B2M, BAP1, BCOR, BRCA1, BRCA2, CD58, CDC73, CDH1, CDKN2A, CEBPA, CIC, CREBBP, CTNNA1, CYLD, DAXX, DCC, DNM2, E2F1, E2F2, E2F3, EP300, EZH2, FBXW7, FUBP1, GATA1, GATA3, HNF1A, ING4, IRF6, KDM5C, KDM6A, KMT2C, MAP2K4, MDM2, MEN1, MLH1, MSH2, MSH6, NF1, NF2, NKX3-1, NOTCH1, NOTCH2, NOTCH3, NPM1, PAX5, PBRM1, PHOX2B, PIK3R1, PRDM1, PTCH1, PTEN, RB1, RUNX1, SETD2, SMAD4, SMARCA4, SMARCB1, SOCS1, STAG2, STK11, TET2, TGFB1, TGFBR2, TNFAIP3, TP53, TSC1, TSC2, TTK, TUSC1, TUSC3, UBR4, VHL, VHLL, WT1

Column: NIHMS1639626-supplement-4.xls-SLC-323_solute_carriers_genes
Caption: categories on the basis of our previously established Development Therapeutics Branch (DTB) gene sets (**Table S3**)
Genes (305): NHERF1, NHERF2, SLC10A2, SLC10A3, SLC10A4, SLC10A5, SLC10A6, SLC10A7, SLC11A2, SLC12A2, SLC12A3, SLC12A4, SLC12A6, SLC12A7, SLC12A8, SLC12A9, SLC13A3, SLC13A5, SLC14A1, SLC15A1, SLC15A2, SLC15A3, SLC15A4, SLC16A1, SLC16A10, SLC16A11, SLC16A12, SLC16A13, SLC16A14, SLC16A2, SLC16A3, SLC16A4, SLC16A5, SLC16A6, SLC16A7, SLC16A9, SLC17A1, SLC17A2, SLC17A3, SLC17A4, SLC17A5, SLC17A7, SLC17A8, SLC17A9, SLC18A1, SLC18A2, SLC18A3, SLC19A1, SLC19A2, SLC19A3, SLC1A1, SLC1A2, SLC1A3, SLC1A4, SLC1A5, SLC1A6, SLC1A7, SLC20A1, SLC20A2, SLC22A13, SLC22A15, SLC22A16, SLC22A17, SLC22A2, SLC22A23, SLC22A24, SLC22A3, SLC22A4, SLC22A5, SLC22A6, SLC23A1, SLC23A2, SLC23A3, SLC24A1, SLC24A2, SLC24A3, SLC24A5, SLC25A1, SLC25A10, SLC25A11, SLC25A12, SLC25A13, SLC25A14, SLC25A15, SLC25A16, SLC25A17, SLC25A18, SLC25A19, SLC25A20, SLC25A21, SLC25A22, SLC25A23, SLC25A24, SLC25A25, SLC25A26, SLC25A27, SLC25A28, SLC25A29, SLC25A3, SLC25A30, SLC25A31, SLC25A32, SLC25A33, SLC25A35, SLC25A36, SLC25A37, SLC25A38, SLC25A39, SLC25A4, SLC25A40, SLC25A42, SLC25A43, SLC25A44, SLC25A45, SLC25A46, SLC25A5, SLC26A11, SLC26A2, SLC26A3, SLC26A4, SLC26A5, SLC26A6, SLC26A7, SLC26A9, SLC27A1, SLC27A2, SLC27A3, SLC27A4, SLC27A5, SLC27A6, SLC28A2, SLC28A3, SLC29A1, SLC29A2, SLC29A3, SLC29A4, SLC2A1, SLC2A10, SLC2A11, SLC2A12, SLC2A13, SLC2A14, SLC2A2, SLC2A3, SLC2A4, SLC2A4RG, SLC2A5, SLC2A6, SLC2A8, SLC2A9, SLC30A1, SLC30A10, SLC30A3, SLC30A4, SLC30A5, SLC30A6, SLC30A7, SLC30A8, SLC30A9, SLC31A1, SLC31A2, SLC32A1, SLC33A1, SLC34A2, SLC35A1, SLC35A2, SLC35A3, SLC35A4, SLC35A5, SLC35B1, SLC35B2, SLC35B3, SLC35B4, SLC35C1, SLC35D1, SLC35D2, SLC35D3, SLC35E1, SLC35E2B, SLC35E3, SLC35E4, SLC35F1, SLC35F2, SLC35F3, SLC35F4, SLC35F5, SLC35H1, SLC36A1, SLC36A3, SLC36A4, SLC37A1, SLC37A2, SLC37A3, SLC37A4, SLC38A1, SLC38A10, SLC38A2, SLC38A3, SLC38A4, SLC38A5, SLC38A6, SLC38A7, SLC38A8, SLC38A9, SLC39A1, SLC39A10, SLC39A11, SLC39A13, SLC39A14, SLC39A2, SLC39A3, SLC39A4, SLC39A5, SLC39A6, SLC39A7, SLC39A8, SLC39A9, SLC3A1, SLC3A2, SLC40A1, SLC41A1, SLC41A2, SLC41A3, SLC43A1, SLC43A2, SLC43A3, SLC44A1, SLC44A2, SLC44A3, SLC44A4, SLC44A5, SLC45A1, SLC45A2, SLC45A3, SLC45A4, SLC46A1, SLC46A3, SLC47A1, SLC47A2, SLC48A1, SLC4A10, SLC4A11, SLC4A1AP, SLC4A2, SLC4A3, SLC4A4, SLC4A5, SLC4A7, SLC4A8, SLC50A1, SLC5A1, SLC5A10, SLC5A11, SLC5A12, SLC5A4, SLC5A6, SLC5A8, SLC67A1, SLC6A11, SLC6A12, SLC6A13, SLC6A14, SLC6A15, SLC6A16, SLC6A17, SLC6A20, SLC6A4, SLC6A5, SLC6A6, SLC6A7, SLC6A8, SLC6A9, SLC7A1, SLC7A11, SLC7A13, SLC7A2, SLC7A3, SLC7A4, SLC7A5, SLC7A6, SLC7A6OS, SLC7A7, SLC7A8, SLC8A1, SLC8B1, SLC9A1, SLC9A2, SLC9A3, SLC9A5, SLC9A6, SLC9A7, SLC9A8, SLC9A9, SLC9C1, SLCO1A2, SLCO1B1, SLCO1B3, SLCO1C1, SLCO2A1, SLCO2B1, SLCO3A1, SLCO4A1, SLCO4C1, SLCO5A1, SLCO6A1

Column: NIHMS1639626-supplement-4.xls-Protein_kinases-211_Protein_kinases_genes
Caption: categories on the basis of our previously established Development Therapeutics Branch (DTB) gene sets (**Table S3**)
Genes (186): ABL1, AKT1, AKT2, AKT3, ARAF, ATM, ATR, AURKA, AURKB, AURKC, AXL, BAX, BCL2, BCL2L1, BRAF, BUB1, CDC42BPA, CDC42BPB, CDC42BPG, CDK1, CDK10, CDK11A, CDK11B, CDK12, CDK13, CDK14, CDK15, CDK16, CDK17, CDK18, CDK19, CDK2, CDK20, CDK3, CDK4, CDK5, CDK6, CDK7, CDK8, CDK9, CDKN2A, CHEK1, CHEK2, CHUK, CSNK1D, CSNK1E, CSNK1G1, CSNK1G2, CSNK1G3, CSNK2A1, CSNK2A2, CSNK2A3, CSNK2B, DAPK1, EGFR, EPHA2, EPHB2, ERBB2, FGFR2, FLT1, FYN, GSK3B, HIF1A, HRAS, IGF1R, IKBKB, IKBKE, IKBKG, IRAK1, IRAK2, IRAK3, IRAK4, JAK2, JUN, KDR, KIT, KRAS, LCK, LIMK1, LIMK2, LYN, MAP2K1, MAP2K2, MAP2K3, MAP2K4, MAP2K5, MAP2K6, MAP2K7, MAP3K1, MAP3K10, MAP3K11, MAP3K12, MAP3K13, MAP3K14, MAP3K15, MAP3K19, MAP3K2, MAP3K3, MAP3K4, MAP3K5, MAP3K6, MAP3K7, MAP3K8, MAP3K9, MAPK1, MAPK10, MAPK11, MAPK12, MAPK13, MAPK14, MAPK15, MAPK3, MAPK4, MAPK6, MAPK7, MAPK8, MAPK9, MET, MKNK1, MKNK2, MOS, MTOR, MYC, MYCN, MYT1, NRAS, PAK1, PAK2, PAK3, PAK4, PAK5, PAK6, PDGFRA, PDGFRB, PDPK1, PIK3C2A, PIK3C2B, PIK3C3, PIK3CA, PIK3CB, PIK3CD, PIK3CG, PIK3R5, PLK1, PLK2, PLK3, PLK4, PRKAA1, PRKAA2, PRKAB1, PRKACA, PRKACB, PRKACG, PRKCA, PRKCB, PRKCD, PRKCE, PRKCH, PRKCI, PRKCQ, PRKCZ, PRKDC, PTEN, RAF1, ROCK1, ROCK2, RPS6KA1, RPS6KA2, RPS6KA3, RPS6KA4, RPS6KA5, RPS6KA6, RPS6KB1, RPS6KB2, RPS6KC1, SRC, STK11, TAOK1, TAOK2, TAOK3, TNNI3K, TSC1, TSC2, VHL, WEE1, WEE2

Column: NIHMS1639626-supplement-4.xls-Signaling-36_Signaling_pathway_genes
Caption: categories on the basis of our previously established Development Therapeutics Branch (DTB) gene sets (**Table S3**)
Genes (36): ACVR1B, ACVR2A, AJUBA, AKT1, APC, AXIN2, BRAF, CDH1, CTNNB1, EGFR, EPHA3, EPHB6, ERBB4, FGFR2, FGFR3, FLT3, KIT, KRAS, MAP2K4, MAP3K1, MAPK8IP1, MTOR, NF1, NRAS, PDGFRA, PIK3CA, PIK3CG, PIK3R1, PTEN, SMAD2, SMAD4, SOX17, STK11, TBL1XR1, TGFBR2, TLR4

Column: NIHMS1639626-supplement-4.xls-Transcription_factors-49_Transcription_factors_genes
Caption: categories on the basis of our previously established Development Therapeutics Branch (DTB) gene sets (**Table S3**)
Genes (48): CBFB, CEBPA, CTCF, EHF, EIF4A2, ELF1, ELF2, ELF3, ELF4, ELF5, ELK1, ELK3, ELK4, EP300, ERF, ERG, ETS1, ETS2, ETV1, ETV2, ETV3, ETV3L, ETV4, ETV5, ETV6, ETV7, FEV, FLI1, FOXA1, FOXA2, GABPA, GATA3, MECOM, PHF6, RUNX1, SIN3A, SOX9, SPDEF, SPI1, SPIB, SPIC, TAF1, TBX3, TSHZ2, TSHZ3, VEZF1, VHL, WT1

Column: NIHMS1639626-supplement-4.xls-Ion_channel-42_Ion_channel_genes
Caption: categories on the basis of our previously established Development Therapeutics Branch (DTB) gene sets (**Table S3**)
Genes (40): AQP1, AQP4, AQP9, ATP11B, ATP1A3, ATP1B1, ATP1B3, ATP2A1, ATP2A3, ATP2B3, ATP2B4, ATP2C1, ATP6V1D, ATP8A2, ATP8B1, CACNA1D, CLCA1, CLCN6, CLCNKA, CNGB3, FXYD2, GJA1, HCN2, KCNA2, KCNA5, KCNH2, KCNH3, KCNK15, KCNMA1, KCNS3, MIP, P2RX4, PDPN, PKDREJ, SCN3A, TRPC5, TRPC7, TRPM1, TRPM4, TRPV2
